Paper: PMC9986671 (part 36 of 57)
Source: Rummagene, which extracts columns of genes from supplementary tables. Genes are given as human symbols even where the study used another organism, and not in the table's order.

Column: 41598_2023_30892_MOESM3_ESM.xlsx-GSE48350-Unnamed_116
Caption: infection (Fig. 1a and Supplementary 1). Pathway Analysis of upregulated genes showed AGE-RAGE and p5**3**  Supplementary Information 3
Genes (40): ATG101 CCP110 CDC5L COPS3 DYRK1A E2F3 EIF3E FAM216A FBXO42 FOXRED2 G3BP1 GOLM2 GPR107 HMBOX1 HNRNPA3 KMT2C KMT2E KRIT1 LRCH4 LY6H MLLT6 PPFIA3 PSMC4 RMND1 SAT1 SLC25A38 SQOR SREK1 SRSF1 SRSF7 SRSF8 TMEM167A TSPAN32 USP3 YAF2 YRDC ZBTB1 ZKSCAN4 ZNF207 ZNF217

Column: 41598_2023_30892_MOESM3_ESM.xlsx-GSE48350-Unnamed_117
Caption: infection (Fig. 1a and Supplementary 1). Pathway Analysis of upregulated genes showed AGE-RAGE and p5**3**  Supplementary Information 3
Genes (41): AJUBA ARID5B ATP10D BOD1L1 BRIX1 CDC42 CELF2 DDRGK1 ECE2 EFR3B ETNK1 EXOG FOXRED1 GTF2F1 HJURP KHDRBS1 KPNB1 LRRC58 MTFR1L NDOR1 NOP16 P4HB RPL10A SH3BP5L SLC25A37 SLC39A3 SPG11 SRSF7 SSBP2 TFCP2 TM7SF2 TNFSF13B UBQLN1 ZBTB5 ZFP36 ZNF431 ZNF622 ZNF652 ZNF664 ZNF689 ZNRF3

Column: 41598_2023_30892_MOESM3_ESM.xlsx-GSE48350-Unnamed_118
Caption: infection (Fig. 1a and Supplementary 1). Pathway Analysis of upregulated genes showed AGE-RAGE and p5**3**  Supplementary Information 3
Genes (43): ACTR3B AP4M1 AP4S1 BZW1 CABLES2 CCDC85C CHRNB2 E2F3 EIF3F EIF4G1 FBXO11 HACL1 IPO4 KCNK1 KCNK2 KHDRBS1 KHDRBS3 KMT2E KPNB1 LIN7C LRRC8B MLLT1 ODF2 PINK1 PLPBP PMVK PNISR RHEB RMND1 RNASEH2B RNFT1 SLC36A1 SLC38A2 SPR SRRD TRIM24 TUG1 UBALD2 UQCRQ USP5 ZNF430 ZNRF1 ZUP1

Column: 41598_2023_30892_MOESM3_ESM.xlsx-GSE48350-Unnamed_119
Caption: infection (Fig. 1a and Supplementary 1). Pathway Analysis of upregulated genes showed AGE-RAGE and p5**3**  Supplementary Information 3
Genes (43): ABHD13 BCAS3 BRIX1 CAPZB CARTPT CBFB CCDC85B DLX4 DRAM2 E2F7 EIF1AD FBH1 FNTA HLTF HPS3 ITGB2 KMT2E LAMP2 MAX MDGA1 MIPEP MORF4L2 NF2 NGRN PINK1 PLA2G15 SDHC SHISA3 SLC25A33 SLC38A2 SMCHD1 SNTB2 SP1 SRM SRR SUCLA2 TAOK2 TRIM25 TXNDC9 ZBTB18 ZKSCAN4 ZNF408 ZNF431

Column: 41598_2023_30892_MOESM3_ESM.xlsx-GSE48350-Unnamed_120
Caption: infection (Fig. 1a and Supplementary 1). Pathway Analysis of upregulated genes showed AGE-RAGE and p5**3**  Supplementary Information 3
Genes (39): ACO2 ARL3 BTD CASD1 CDC73 COMMD10 DPM1 DRAM1 EFCAB14 EIF3K EIF4H G3BP1 GSTT1 HNRNPA0 HPS6 IP6K1 IPO8 KMT2A LDLRAD3 LRCH4 MADD MAX NAE1 NEK8 NEU1 PRADC1 PRPF6 PTER SLC25A29 SLC39A9 SMARCB1 SPATA2 SRD5A3 SUPT7L TRIM33 TXNL1 ZNF207 ZNF408 ZNF430

Column: 41598_2023_30892_MOESM3_ESM.xlsx-GSE48350-Unnamed_121
Caption: infection (Fig. 1a and Supplementary 1). Pathway Analysis of upregulated genes showed AGE-RAGE and p5**3**  Supplementary Information 3
Genes (40): AAGAB ACP2 APLF ARL13B ARPC4 B4GALNT1 BOC CCP110 CHMP4B CLPTM1L COXFA4 CUL3 DHPS DNALI1 G3BP2 GOT2 HPS3 ICAM5 IP6K1 IRAG2 KMT2E KPNA2 MORF4L1 MPC2 MTFR1L MYCN NINJ1 PPP1R13L RBPMS RNF187 RNF19A RUNDC3A SLC25A28 SMYD5 TNFRSF11A UBALD2 UBFD1 UBQLN1 XTBD1 ZNF451

Column: 41598_2023_30892_MOESM3_ESM.xlsx-GSE48350-Unnamed_122
Caption: infection (Fig. 1a and Supplementary 1). Pathway Analysis of upregulated genes showed AGE-RAGE and p5**3**  Supplementary Information 3
Genes (38): CCDC85B CCNT1 CDC23 CDKL3 CES2 CFL1 DISP2 E2F1 FOXJ3 FUS G3BP1 GGCT HERC4 HPS5 IKZF1 ILF2 ITGAL ITGB8 KMT2C KRCC1 LIN7B LRCH4 MAZ MOB4 NOP16 NUDT19 NUMA1 OCIAD1 OXA1L PEF1 PPIH PRADC1 QTRT1 SMIM12 TBL1XR1 TCTA WDR7 ZKSCAN2

Column: 41598_2023_30892_MOESM3_ESM.xlsx-GSE48350-Unnamed_123
Caption: infection (Fig. 1a and Supplementary 1). Pathway Analysis of upregulated genes showed AGE-RAGE and p5**3**  Supplementary Information 3
Genes (40): ACAT2 BMP2K BNIP3L BRI3BP BRIX1 CCDC85C CDK5 COA6 CSE1L DNM1L E2F3 EIF5B FBXO11 FBXO32 FOXN2 FSCN1 FUS INO80B KIAA0232 KPNA2 KRIT1 LDLRAD4 MAZ NIT1 NPAS4 NRARP PGK1 SLC16A6 SNRPD1 SNRPF SOCS2 SP1 SPR SQSTM1 STK16 TRIM24 TRIM37 UBFD1 UNC79 ZBTB1

Column: 41598_2023_30892_MOESM3_ESM.xlsx-GSE48350-Unnamed_124
Caption: infection (Fig. 1a and Supplementary 1). Pathway Analysis of upregulated genes showed AGE-RAGE and p5**3**  Supplementary Information 3
Genes (42): ACTB ACTR2 ADCYAP1 ATXN3 BCL6 BMF BSG CCDC85B CDC37L1 CLCC1 CSNK1G3 CUL2 EIF1AD EIF3E EIF4E EIF5A FBXW7 FKBP3 IGSF21 IL6ST IP6K1 ISY1 LRIF1 MAP3K7 METTL13 MOB4 MSRA PIEZO1 SLC36A1 SMCR8 SP3 STK25 TAGAP TMED10 TOM1L2 TRIM33 UBFD1 UROS WHR1 XTBD1 ZBTB5 ZNF862

Column: 41598_2023_30892_MOESM3_ESM.xlsx-GSE48350-Unnamed_125
Caption: infection (Fig. 1a and Supplementary 1). Pathway Analysis of upregulated genes showed AGE-RAGE and p5**3**  Supplementary Information 3
Genes (42): ACAP2 ACTR2 ACTR6 ANKRD49 ARPC3 BCL2L11 CCDC92 CCP110 CTIF DHPS FHIT HERC1 HPS5 IARS2 KCNJ2 KDSR KMT2E NPTXR NUMA1 ODF2 OLFM3 PIEZO2 PIM2 PIN1 POLA2 PRADC1 RBM8A SLC36A1 SNAP29 SRSF6 ST6GALNAC3 STK11 STK38 SYT12 TRIM44 TUBGCP5 UBE2E3 UBR4 UNC79 VPS33B YRDC ZBTB4

Column: 41598_2023_30892_MOESM3_ESM.xlsx-GSE48350-Unnamed_126
Caption: infection (Fig. 1a and Supplementary 1). Pathway Analysis of upregulated genes showed AGE-RAGE and p5**3**  Supplementary Information 3
Genes (41): ACTR3 ARPC3 ATP6V1G1 BCAS2 BCAS3 BSG CYB561A3 DRAP1 DSE E2F7 FBXW9 FOXO1 G3BP1 GAPDH GPRIN1 HNRNPA3 INO80D IP6K1 KAT6B MAP2K2 MDM4 MTFR1L NDUFA7 NDUFAF5 NEK7 NPTX1 OSBP PEG10 SLC25A16 SMIM14 SMIM19 SPATA2 STK33 TBXAS1 TRIM27 TRIM37 TRIM46 TXNL4A UQCRB UTRN ZBTB2

Column: 41598_2023_30892_MOESM3_ESM.xlsx-GSE48350-Unnamed_127
Caption: infection (Fig. 1a and Supplementary 1). Pathway Analysis of upregulated genes showed AGE-RAGE and p5**3**  Supplementary Information 3
Genes (41): AAK1 ACTN1 ACTR2 AJUBA ARL16 BSG CCNL1 CERS6 DYRK1A EIF3K EIF5A FKBPL G3BP2 HMG20B LRCH4 MAZ MOB4 MORF4L2 NDUFAF2 NFE2L2 NOP16 NOXA1 P4HB PMVK PPP1R12A QTRT1 RAF1 RNFT2 SARAF SCG3 SH2D5 SMYD3 SMYD5 SP1 SSB STK16 TARS1 THOC5 TRIM47 TXNL1 VPS13B

Column: 41598_2023_30892_MOESM3_ESM.xlsx-GSE48350-Unnamed_128
Caption: infection (Fig. 1a and Supplementary 1). Pathway Analysis of upregulated genes showed AGE-RAGE and p5**3**  Supplementary Information 3
Genes (40): ACAD10 ANKRD12 ATRX B4GALNT1 BABAM2 BRIX1 BSN CCDC25 COMMD10 CSNK1E DMXL1 E2F3 EVI5L FKBP8 FUS G3BP1 GPX4 ITGB1 KIAA0232 KRCC1 MID1IP1 NPTX2 NSMAF NUDT19 PBXIP1 PTPN4 RELL2 RNF40 SH3BP5L SH3GLB2 SLC12A7 SLC25A3 SLC38A7 SLX9 SMIM19 SNRNP200 SP3 SYF2 TRIM24 UBALD1

Column: 41598_2023_30892_MOESM3_ESM.xlsx-GSE48350-Unnamed_129
Caption: infection (Fig. 1a and Supplementary 1). Pathway Analysis of upregulated genes showed AGE-RAGE and p5**3**  Supplementary Information 3
Genes (39): ACO2 ARPC4 BAIAP2 BDP1 CALCA CALCOCO2 CCDC92 CNPY2 CSNK1G1 CUL2 DMWD DR1 DRAM2 EFCAB11 EFR3B FAM76B KHK KHNYN NFATC2IP PDS5B PGK1 PGP PRP4K RAD23B RCHY1 SCG2 SLC9A1 SMAP2 SMYD4 SP1 SP3 SPG11 TBC1D22B TMPO TNFRSF1A TRIM25 TRIM37 ZBTB18 ZNF652

Column: 41598_2023_30892_MOESM3_ESM.xlsx-GSE48350-Unnamed_130
Caption: infection (Fig. 1a and Supplementary 1). Pathway Analysis of upregulated genes showed AGE-RAGE and p5**3**  Supplementary Information 3
Genes (40): ACO2 ARFGAP1 ARL15 ATP6V1A BBS1 C1D CABLES2 CLPTM1L EIF1B EIF3E EIF3M FBXO9 GAPDH H2BC5 HERPUD1 HMGCS1 HNRNPA0 HPS5 LRP8 NEK1 NFE2L2 NIPSNAP1 NOP16 NPTX1 NRG2 PMVK POLRMT PRADC1 RPF2 RTN1 SAV1 SCAF11 SIRAL2 SLC25A16 SLC25A33 SNRPE SRD5A1 VRK1 ZKSCAN2 ZNF414

Column: 41598_2023_30892_MOESM3_ESM.xlsx-GSE48350-Unnamed_131
Caption: infection (Fig. 1a and Supplementary 1). Pathway Analysis of upregulated genes showed AGE-RAGE and p5**3**  Supplementary Information 3
Genes (41): ACO2 ACTR1B ALG8 ANAPC5 ARL4C ATP11B BDNF BMF BTBD1 CCDC34 DRAP1 EIF3D EIF5A GADD45GIP1 HSPBP1 HYI ILF2 INO80B IP6K1 LRCH4 MAP3K7 MCFD2 MFSD12 MIF NAF1 NOP10 PEF1 PTP4A1 RESF1 RTF2 RTN2 SLC25A14 SRD5A1 SRSF5 SUB1 SYF2 TEX9 TRIM11 TRIM32 TRIM35 ZBTB40

Column: 41598_2023_30892_MOESM3_ESM.xlsx-GSE48350-Unnamed_132
Caption: infection (Fig. 1a and Supplementary 1). Pathway Analysis of upregulated genes showed AGE-RAGE and p5**3**  Supplementary Information 3
Genes (41): ACTR2 AP2M1 ATP6V1G1 ATRX BAG2 CCM2 CDC25A CELF2 CHD1L COX19 CTIF CUL1 EIF3B ETF1 FLYWCH2 FUNDC2 FUS GRIA2 HACL1 IP6K1 KAT6A KCNJ4 KCNQ2 KCTD10 MIPEP MOB4 NIT1 PDCD2 PPP3CC PRCP PTK2 PTP4A2 QKI SLC25A15 SLC38A2 SNAP23 SNRPC SNRPF SPG21 SRM ZBTB1

Column: 41598_2023_30892_MOESM3_ESM.xlsx-GSE48350-Unnamed_133
Caption: infection (Fig. 1a and Supplementary 1). Pathway Analysis of upregulated genes showed AGE-RAGE and p5**3**  Supplementary Information 3
Genes (42): AARS2 ARNT ATRN BCAS3 BNIP3L CCDC85B CDC5L DDRGK1 ECE1 FAM76B FBXO11 FOXRED2 INIP IP6K1 ITGB1 ITGB2 KCNK1 KMT2A LCP2 LRCH3 LTV1 MBTD1 MRPS27 MTFR1L NDUFAF3 NRG3 NUCLEOLIN OPA3 P4HB PLXNA3 SH3BP5L SMARCC1 SMCR8 SNRNP200 SRD5A1 SRD5A3 TMED10 TMEM18 TOR1AIP2 TRIM52 UBB ZNF555

Column: 41598_2023_30892_MOESM3_ESM.xlsx-GSE48350-Unnamed_134
Caption: infection (Fig. 1a and Supplementary 1). Pathway Analysis of upregulated genes showed AGE-RAGE and p5**3**  Supplementary Information 3
Genes (42): ACTR6 B3GALT6 B4GALNT1 BMP2K BRIX1 CIRBP DIABLO DNAJC7 E2F3 ERH ETFA FKBP3 GCDH GOT1 GRB2 HPS3 ICAM5 IKZF1 ISY1 KCNAB2 KIAA0232 MIEN1 MOB3B MORF4L1 NREP OSBPL8 PCYT2 PSD3 PSMD14 PTEN RIN3 SLC25A33 SMCR8 SNAP25 SNAP47 SNRPB SRF SYK THEM4 TRIM32 UQCRQ ZNF654

Column: 41598_2023_30892_MOESM3_ESM.xlsx-GSE48350-Unnamed_135
Caption: infection (Fig. 1a and Supplementary 1). Pathway Analysis of upregulated genes showed AGE-RAGE and p5**3**  Supplementary Information 3
Genes (40): ABHD2 ARPC3 ARRB1 B3GALT6 BECN1 BPNT2 CCP110 CFDP1 CHTOP CWF19L2 DBNDD1 DISP2 EIF4EBP2 EPB41 ETFB FBXW9 FUS HPS5 IFNAR1 ILF3 KPNB1 LCP1 MAP2K5 MRPS17 MRPS25 NID1 NUMA1 PTPN2 RCHY1 SMC1A SMYD5 SNRPD1 SRSF5 STAT5A TMEM87B TP53INP1 TXNDC15 YAF2 ZNF622 ZNF653

Column: 41598_2023_30892_MOESM3_ESM.xlsx-GSE48350-Unnamed_136
Caption: infection (Fig. 1a and Supplementary 1). Pathway Analysis of upregulated genes showed AGE-RAGE and p5**3**  Supplementary Information 3
Genes (43): ACTB AKIRIN1 AP4M1 APIP BSG CCNI CDC34 CNN3 CNTROB COX10 COX17 COX7B CSNK1G1 CTR9 DDX1 DMTF1 EEF2 EIF3I EIF4E FOXRED1 GFPT1 HAUS2 HPS5 ICAM5 INO80C ITGAL L3MBTL2 METAP1D MLLT1 MOB3C MUL1 NDUFB9 PAAF1 POLR1C RABGGTA RMND1 SNAP25 SREK1 ST6GALNAC3 STAT5B SYP ZBTB1 ZKSCAN2

Column: 41598_2023_30892_MOESM3_ESM.xlsx-GSE48350-Unnamed_137
Caption: infection (Fig. 1a and Supplementary 1). Pathway Analysis of upregulated genes showed AGE-RAGE and p5**3**  Supplementary Information 3
Genes (42): ACO2 ACTB ANKRD16 AP4S1 APLF APRT BSG CANT1 CNTNAP2 DRAP1 EEF2 EGR1 FOXJ3 FOXN2 FOXRED1 FUS HPCA IPPK KCTD13 METAP1D MRPS12 NAF1 NRGN PRADC1 PTEN PTP4A1 RAB35 SEC14L2 SMIM13 SNRPC SPATA2 ST6GALNAC5 STIM2 TASOR TMEM63B TOR1A TRIM25 TRIM52 TSPAN31 UBALD1 VPS26C ZBTB5

Column: 41598_2023_30892_MOESM3_ESM.xlsx-GSE48350-Unnamed_138
Caption: infection (Fig. 1a and Supplementary 1). Pathway Analysis of upregulated genes showed AGE-RAGE and p5**3**  Supplementary Information 3
Genes (43): ABHD2 ACTR2 AP4M1 ARL15 CACNA1B CDC42 CELF2 CNTNAP5 DNAJC1 EGR2 EPC1 FAM53C FBXO32 FKBP2 FLYWCH2 GNL3L LRCH4 MAD1L1 MORF4L2 NDUFA2 NDUFA7 NDUFB7 NHP2 PCIF1 RAP2B RASAL2 ROCK2 SEC14L1 SLC38A2 SNRPA1 SPN SRM STUB1 SYNCRIP TASOR TRIM24 UBALD2 UBB UROS VPS13C YRDC ZBTB1 ZBTB4

Column: 41598_2023_30892_MOESM3_ESM.xlsx-GSE48350-Unnamed_139
Caption: infection (Fig. 1a and Supplementary 1). Pathway Analysis of upregulated genes showed AGE-RAGE and p5**3**  Supplementary Information 3
Genes (43): ANKRD11 ARHGEF3 ARL13B ARL16 ARNT ATP5PO ATXN10 BCAS3 CCDC85B CELF3 CSNK1D DNAJC11 ECE2 FBXW2 FLYWCH1 FSCN1 GNL3L GOT2 GTF3C5 HLTF HNRNPA3 IMMT KIAA1549 MCL1 NDUFB5 NOP10 NSG2 PCM1 PEF1 PFKFB2 PIEZO1 PKM QKI SACK1H SEC22C SLC25A5 SMARCA2 SP1 SPR STK38 TBC1D22A ZBTB2 ZNF438

Column: 41598_2023_30892_MOESM3_ESM.xlsx-GSE48350-Unnamed_140
Caption: infection (Fig. 1a and Supplementary 1). Pathway Analysis of upregulated genes showed AGE-RAGE and p5**3**  Supplementary Information 3
Genes (43): ACTR1B ALG8 ANKRD40 ATP5MG ATRX BCAP29 CABP1 CDC73 CELF4 CTNS ECT2 EIF1AD ERI3 FANCB FBXO8 FOXJ1 FTO GOT1 GPATCH2L ISY1 KATNB1 KCTD16 KRIT1 LOC728743 MFHAS1 MGRN1 NHP2 NOP10 PATL1 PPM1L PPP1R13L PTK2 RBX1 RITA1 SAPCD2 SARAF SLC25A4 SP3 TARS1 THAP6 TLCD1 UBQLN1 ZNF408

Column: 41598_2023_30892_MOESM3_ESM.xlsx-GSE48350-Unnamed_141
Caption: infection (Fig. 1a and Supplementary 1). Pathway Analysis of upregulated genes showed AGE-RAGE and p5**3**  Supplementary Information 3
Genes (41): ACLY ARL15 ARPC4 CCNL2 COMMD9 COQ9 CTNS DPP9 E2F3 ERH FHIT FOXK2 FUS GNL3L KCTD10 MCOLN1 MDM2 MED13L METTL2B MICU1 MLLT3 NFE2L2 NOS1AP ORC5 PGM2 PPP1R15A PPP6R2 PTEN RECK RMND1 SEC22C SEZ6L2 SLC38A2 SMARCC1 SRF SRSF3 TRIM44 TSPAN5 UIMC1 ZNF324B ZNF408

Column: 41598_2023_30892_MOESM3_ESM.xlsx-GSE48350-Unnamed_142
Caption: infection (Fig. 1a and Supplementary 1). Pathway Analysis of upregulated genes showed AGE-RAGE and p5**3**  Supplementary Information 3
Genes (41): ANKRD40 ARFGAP2 ATPAF1 CELF6 CIRBP COQ6 CPLX2 CSRNP1 CYP39A1 DMTF1 EEF2 EIF3K EPHB2 FEM1A HM13 HMG20A IL6ST KCNN3 LRCH4 LTV1 LYAR MAK16 MIPEP MLLT1 MRPS28 NACC1 PPP1R12B PPP1R3E PPP6R2 PTEN RNFT2 SEC14L1 SLC25A26 SLC25A38 SLC36A4 SMIM12 STK25 TMEM63A TXNDC9 VPS26C ZBTB18

Column: 41598_2023_30892_MOESM3_ESM.xlsx-GSE48350-Unnamed_143
Caption: infection (Fig. 1a and Supplementary 1). Pathway Analysis of upregulated genes showed AGE-RAGE and p5**3**  Supplementary Information 3
Genes (42): ACP2 ACTR3 AHI1 ALG3 BABAM2 BBS1 BTD CPLX1 CPNE5 CSRNP2 CUL5 ELFN2 ENKD1 ETFA FAABTP HIVEP1 HNRNPA0 HSP90AB1 MICAL3 MRPS27 MRPS35 NDOR1 NECAP2 NFE2L2 NFKB1 ORC6 PCCB PGLS PHIP PRCC SLC12A6 SLC25A14 SLC25A28 SLC25A32 SLITRK1 SQSTM1 SRF SRSF3 SUB1 TMEM63B WBP4 ZFHX3

Column: 41598_2023_30892_MOESM3_ESM.xlsx-GSE48350-Unnamed_144
Caption: infection (Fig. 1a and Supplementary 1). Pathway Analysis of upregulated genes showed AGE-RAGE and p5**3**  Supplementary Information 3
Genes (41): ACTR2 ACTR3 ANAPC5 ARPC4-TTLL3 BAG1 BCS1L BRINP1 BTN2A2 CCNL1 CNOT4 CNOT7 CUL3 ECE2 EIF4E ETF1 HNRNPA3 HSP90AB1 INO80C KLHDC10 LSM7 MCM3AP MICAL2 MRPS25 MTFR1L N4BP2 NOP10 OTUD7B PGLS POLA2 PPP1R13L PRCP RMND1 SEC22C SLC25A32 SOAT1 SPRYD4 TRIM37 TULP3 ULK1 ZNF436 ZNF629

Column: 41598_2023_30892_MOESM3_ESM.xlsx-GSE48350-Unnamed_145
Caption: infection (Fig. 1a and Supplementary 1). Pathway Analysis of upregulated genes showed AGE-RAGE and p5**3**  Supplementary Information 3
Genes (40): ACP1 ACTB ACTR6 BCL6 BOD1L1 CDC73 COPS5 DCTPP1 EIF3F EIF3M EIF4A3 EIF4EBP2 EIF5A FEM1A FLYWCH2 G3BP1 GAD1 HRH3 IFNAR1 IPPK KCNJ2 MED13L MFSD12 MIPEP MRPS22 MYCBP2 NDUFAF7 PPM1D PPP1R27 PTEN RBPMS ROCK2 SH3BP5L SH3RF1 SMARCC1 SRSF5 TAGAP TRIB3 TSPAN32 YARS1

Column: 41598_2023_30892_MOESM3_ESM.xlsx-GSE48350-Unnamed_146
Caption: infection (Fig. 1a and Supplementary 1). Pathway Analysis of upregulated genes showed AGE-RAGE and p5**3**  Supplementary Information 3
Genes (43): AAMP AP4M1 ARL15 ARPC2 ASNS BABAM2 BCAS2 BRIX1 CASKIN2 CFDP1 COMMD10 CUL7 DMAC2L DPCD EFCAB11 ERC2 EXT2 FLYWCH1 KCNJ6 LRRC58 MALT1 NDUFAF3 NEK9 NUDT2 ORMDL1 PMVK PPP1R12A PPP3CA PRPF40B RANBP10 RMND1 SLC25A33 SP1 SP3 SRF SRSF1 SRSF6 TASOR2 TRIM24 TXNL1 UBR3 ZBTB4 ZNF626

Column: 41598_2023_30892_MOESM3_ESM.xlsx-GSE48350-Unnamed_147
Caption: infection (Fig. 1a and Supplementary 1). Pathway Analysis of upregulated genes showed AGE-RAGE and p5**3**  Supplementary Information 3
Genes (42): ABL1 ACTR1A ACTR3 AP1M1 AP4M1 CAPRIN1 CBFB CDC42 CDC5L COL26A1 DHPS ECE2 EIF2B3 EIF3I FBXO3 FOXN2 FYN GGNBP2 HDAC8 ICA1 INO80D KPNB1 MBTD1 MLLT1 MRE11 NDUFAF1 NEO1 NXPH1 P4HA1 PEG3 PHB1 POLA1 PRPF40A PTEN SCAF11 SLC25A36 SUB1 TRIM11 VPS53 ZNF408 ZNF414 ZNF740

Column: 41598_2023_30892_MOESM3_ESM.xlsx-GSE48350-Unnamed_148
Caption: infection (Fig. 1a and Supplementary 1). Pathway Analysis of upregulated genes showed AGE-RAGE and p5**3**  Supplementary Information 3
Genes (40): ACO2 ALDH6A1 CBFB CDC73 CIRBP COX7C CYB5D2 EIF5A EPB41 GLO1 LIN7C LRRC59 MCL1 MLLT6 MRPS16 MYCBP2 NECAP1 NTRK3 NXT2 OCIAD1 PBXIP1 PEX10 PGK1 PIEZO1 PPCS PPP3CB PRADC1 REEP6 SMAD5 SMIM14 SMIM17 SPAG9 SYT5 TBCD TFB2M THUMPD3 TP53INP1 UQCRQ VPS13B ZNF621

Column: 41598_2023_30892_MOESM3_ESM.xlsx-GSE48350-Unnamed_149
Caption: infection (Fig. 1a and Supplementary 1). Pathway Analysis of upregulated genes showed AGE-RAGE and p5**3**  Supplementary Information 3
Genes (40): ACTR2 ANKRD24 AP2A2 AP4M1 ARL3 ATXN7L1 CABLES1 CCAR1 CDC34 CNNM2 COXFA4 DNAJC11 E2F1 EIF1AD EIF3K FOXRED1 GSPT1 HMG20A IARS1 ITGB8 KAZALD1 KDSR LYAR MAZ MRPS11 PCM1 POLA2 REEP1 RHEB SH2D3C SH3BP5 SLX9 SNRPD2 SYT4 TRIM35 TXNDC9 VPS13A ZBTB1 ZCCHC4 ZHX1

Column: 41598_2023_30892_MOESM3_ESM.xlsx-GSE48350-Unnamed_150
Caption: infection (Fig. 1a and Supplementary 1). Pathway Analysis of upregulated genes showed AGE-RAGE and p5**3**  Supplementary Information 3
Genes (41): AAMP ACAT2 ACP2 ACTR5 ADRM1 APRT ARPC4 ATP6V1C1 BABAM2 BDNF BRCC3 BSG CCDC92 CNOT2 DCAF11 DMAC2L DNAJC14 FUNDC2 GLO1 HERC1 HMBOX1 KMT2A MBOAT2 MBTD1 ME2 MRPL4 MRPS12 NFKBIA PDCD2 PTPN1 PTPRF RAD23B RSL24D1 SGSM1 SLC25A28 TRAPPC9 TSPAN31 UIMC1 WNK1 YWHAE ZBTB5

Column: 41598_2023_30892_MOESM3_ESM.xlsx-GSE48350-Unnamed_151
Caption: infection (Fig. 1a and Supplementary 1). Pathway Analysis of upregulated genes showed AGE-RAGE and p5**3**  Supplementary Information 3
Genes (42): ACTR3B ANKHD1 AP4B1 ARL16 ARV1 ATXN7L3 BCKDK COMMD10 COPS4 EIF3F EIF4G2 ERC2 FUNDC2 GPR85 ID3 KIN MDM2 MRPL2 MRPS10 MSL1 MSL2 MYO16 NDUFA7 PEF1 PGLS PHF21A PTK2 RAC1 RFXAP RTF1 SCYL3 SEC14L1 SEC23B SEC23IP SLC25A25 SRM STUB1 SYF2 TMEM87B TRIM25 ZKSCAN2 ZNRF3

Column: 41598_2023_30892_MOESM3_ESM.xlsx-GSE48350-Unnamed_152
Caption: infection (Fig. 1a and Supplementary 1). Pathway Analysis of upregulated genes showed AGE-RAGE and p5**3**  Supplementary Information 3
Genes (42): ACTR2 AK3 AK8 ARL4C ATP6V1E1 BABAM2 BCAS2 BCL2L2 C1D CCDC85C CUEDC2 EIF3D EIF3F FEM1A GGCT HAUS8 HERPUD1 HLTF HNRNPA0 KMT2C LSM4 MANBAL MRPL3 NFE2L2 NUMBL PBRM1 PPP1R13L RAP2B SGSM2 SLC15A4 SMARCA4 SP3 SPAG7 SPTAN1 SUGP2 SYNJ1 TBC1D22A TBC1D22B TBX3 UBE2J1 VPS13D ZBTB4

Column: 41598_2023_30892_MOESM3_ESM.xlsx-GSE48350-Unnamed_153
Caption: infection (Fig. 1a and Supplementary 1). Pathway Analysis of upregulated genes showed AGE-RAGE and p5**3**  Supplementary Information 3
Genes (43): AARS2 ACTR3 ARL13B BCAR3 BCAS3 BMPR2 CDK7 COPS4 CREM DHPS DHX37 DRAP1 EIF3D ETF1 EXT2 FBXO9 FGF18 GPAA1 HNRNPA3 KDM5C LTV1 LYAR MGA MMAB MYO1E NADK2 NDEL1 NFE2L2 NUP188 PABPC1L QTRT1 SLC12A7 SLC12A9 SNURF STK38 SUMO3 SYK SYNCRIP TAX1BP1 UBR2 ZBTB3 ZNF420 ZNF747

Column: 41598_2023_30892_MOESM3_ESM.xlsx-GSE48350-Unnamed_154
Caption: infection (Fig. 1a and Supplementary 1). Pathway Analysis of upregulated genes showed AGE-RAGE and p5**3**  Supplementary Information 3
Genes (42): ACTN1 ACTR1A ALG3 ATP6V1C1 ATP6V1G1 ATRX CAP1 CERS6 DVL2 E2F1 EIF3B EIF3M EIF5A ERAP1 HIVEP1 HLTF ITGB1 KRIT1 LAMC1 LCP2 LSM7 LTV1 MBOAT7 MRPL1 MSRA NELL1 NRG3 PHF14 PHF21A PTGR3 RHEB SMARCAL1 SMCR8 SNAP29 SPATA2 SRXN1 SUV39H1 TLCD1 TRAPPC1 UBLCP1 ZBTB1 ZNF770

Column: 41598_2023_30892_MOESM3_ESM.xlsx-GSE48350-Unnamed_155
Caption: infection (Fig. 1a and Supplementary 1). Pathway Analysis of upregulated genes showed AGE-RAGE and p5**3**  Supplementary Information 3
Genes (40): ACAT1 AIMP2 APIP ARHGEF1 ARPC2 BABAM2 BAIAP2 BECN1 CCNI CCP110 CELSR2 CNOT2 EIF3K FYN G3BP1 GSPT1 IMP4 IP6K1 LCP1 MSL2 NAGPA NEU1 NOP16 OTUD7B PCM1 PHTF2 POLA1 PTEN RAB11FIP3 RBBP9 RNF26 SLC32A1 SLU7 SMIM14 SP1 SPIRE2 TOP1 VBP1 YAF2 ZNF408

Column: 41598_2023_30892_MOESM3_ESM.xlsx-GSE48350-Unnamed_156
Caption: infection (Fig. 1a and Supplementary 1). Pathway Analysis of upregulated genes showed AGE-RAGE and p5**3**  Supplementary Information 3
Genes (43): ACTR1B ACTR8 ALG1 ARPC3 BCAS3 BCS1L CHD2 DYRK3 E2F3 ETS2 FNIP1 FUS GAB1 GPALPP1 HERPUD1 MFSD12 N4BP2 NABP2 NDUFAF7 NECAP2 NEK9 NICN1 NUDT2 PEX26 PIN1 PMVK POLA2 PPP1R13L PTEN RAD23A RCHY1 SARAF SEC22C SLC25A32 SLC9A1 SPATA24 SPG11 ST6GALNAC3 SYNC SYT11 TASOR TBXAS1 ZBTB2

Column: 41598_2023_30892_MOESM3_ESM.xlsx-GSE48350-Unnamed_157
Caption: infection (Fig. 1a and Supplementary 1). Pathway Analysis of upregulated genes showed AGE-RAGE and p5**3**  Supplementary Information 3
Genes (38): ACO2 ACTR1B ANO6 ATP5F1B ATPAF1 ATXN10 BMF CCM2 CDC23 CDC34 CEP350 DDX3X DENR DHPS EGR1 EIF4E FAM3C FBXO42 FOXRED1 IMMT MOAP1 MRPS31 NDUFAF4 PRADC1 PRCC PSME3IP1 REEP6 SEC22B SLC36A1 SNRPD2 THAP2 THAP6 UIMC1 USE1 WASF2 XTBD1 ZC3H6 ZNF655

Column: 41598_2023_30892_MOESM3_ESM.xlsx-GSE48350-Unnamed_158
Caption: infection (Fig. 1a and Supplementary 1). Pathway Analysis of upregulated genes showed AGE-RAGE and p5**3**  Supplementary Information 3
Genes (41): ACBD3 ACOT13 AKIRIN1 ARFGAP2 BCAS3 CAB39 CDC37 CDC42 CFDP1 CHAMP1 COX5B DOCK8 DUSP16 FBXO8 FCGR2B FGF12 GAN HNRNPA3 IARS1 KAT7 KCNK1 LRP8 NDUFAF4 NDUFAF5 NENF PCBP2 PNRC1 RABGGTA RAMAC RASSF7 RSL24D1 SDF2 SNRPD1 SOAT1 SOCS2 SPG11 ST6GALNAC5 TMEM120B TRIM35 TTC27 ZNF862

Column: 41598_2023_30892_MOESM3_ESM.xlsx-GSE48350-Unnamed_159
Caption: infection (Fig. 1a and Supplementary 1). Pathway Analysis of upregulated genes showed AGE-RAGE and p5**3**  Supplementary Information 3
Genes (42): ARL16 BBS4 CCDC85B CDC37 CELF2 CERS6 DHDDS DUSP14 E2F7 ECE2 EIF3D EXT1 FANCC GOT1 HIVEP2 ISY1 LRP11 LRTM2 MED13L MRPS30 MSL2 NDEL1 NDUFAF2 NDUFAF5 NEK6 NF2 NUDT2 ORMDL3 PCCA PITPNM2 PNRC2 PTPN2 RNF24 SEC22A SEC62 SMIM12 SUB1 TBC1D22A TMEM101 TSPAN32 ULK1 VPS26C

Column: 41598_2023_30892_MOESM3_ESM.xlsx-GSE48350-Unnamed_160
Caption: infection (Fig. 1a and Supplementary 1). Pathway Analysis of upregulated genes showed AGE-RAGE and p5**3**  Supplementary Information 3
Genes (42): ACER3 ARPC4 ATP6V1G1 BST2 CEP350 COMMD10 COX18 COX8A DPP10 EHBP1 EIF1AD EIF5A FAM76B GAPDH GRB2 HNRNPA0 KCTD13 KIF20B KRIT1 LBH LRCH4 MGAT2 MRPS28 MSX1 MTO1 MYO10 N4BP2 NDUFB3 NOL12 ODF2 OGFOD1 PDE3B PTBP1 SLC25A36 SLC25A38 SLC43A3 SNRPD3 SYF2 TBC1D22B TNFAIP1 TRIM33 WDR3

Column: 41598_2023_30892_MOESM3_ESM.xlsx-GSE48350-Unnamed_161
Caption: infection (Fig. 1a and Supplementary 1). Pathway Analysis of upregulated genes showed AGE-RAGE and p5**3**  Supplementary Information 3
Genes (41): ACP2 ALK ARL16 ARPC4 ASXL1 ATP6V1G2 ATRN BROX CCN1 CDC5L DHPS EIF1B EIF5B EPS15 FAM76B FBXO8 FYB1 GCDH GPHN HACL1 HNRNPA3 HTRA2 MAP3K20 MCM3AP MON1A MRPL1 MRPS27 NDUFAF3 ORMDL1 PCCB PHKB POLA1 PPP1R13L RMND1 SAMM50 SLC5A11 SNX5 STARD3NL SUGP2 TRIM33 UFSP2

Column: 41598_2023_30892_MOESM3_ESM.xlsx-GSE48350-Unnamed_162
Caption: infection (Fig. 1a and Supplementary 1). Pathway Analysis of upregulated genes showed AGE-RAGE and p5**3**  Supplementary Information 3
Genes (43): CCNL2 CCP110 CWF19L1 DESI2 EGR1 EIF3M EIF5A EPB41 ETF1 FLCN FLYWCH2 FOXH1 FOXK1 HPS5 IMMT LSM3 MAP3K3 MLLT6 MRE11 MRPL4 MRPS12 MRPS22 MRPS23 NEMF NRGN PCDH9 PLD1 PPP1R15A PTEN RAD23A RCOR1 RTF1 RXRA SIN3A SLC25A35 SLC38A2 SLC75A1 SMIM19 SNAP25 SNRNP40 SUGP2 TBC1D22A TRAPPC9

Column: 41598_2023_30892_MOESM3_ESM.xlsx-GSE48350-Unnamed_163
Caption: infection (Fig. 1a and Supplementary 1). Pathway Analysis of upregulated genes showed AGE-RAGE and p5**3**  Supplementary Information 3
Genes (43): AKIRIN2 ATP6V1G2 CD58 CFDP1 CNN3 CNTNAP2 COPS3 CSRNP2 DHPS DOLPP1 EEF2 EFCAB14 EGR2 FBXO8 FLYWCH1 FOXK2 FOXN2 GPX4 KIF22 MAP3K1 MRPS17 MRPS23 MSL2 NAT10 NCLN NDUFAF2 NGRN OSGEP PEX10 PPM1D QTRT1 SLC11A2 SMCR8 SPART SPRED1 SYF2 SYT11 TBX3 THUMPD3 TMEM101 TRIM35 VIRMA ZBTB1

Column: 41598_2023_30892_MOESM3_ESM.xlsx-GSE48350-Unnamed_164
Caption: infection (Fig. 1a and Supplementary 1). Pathway Analysis of upregulated genes showed AGE-RAGE and p5**3**  Supplementary Information 3
Genes (43): AASDHPPT ACTN1 ALG3 APOC1 BMP2K C1D CDC37 COG1 COMMD6 DNMT3A DSE EFCAB11 EIF3F EIF3I FRAS1 GAPDH GOT2 GRK6 GSPT1 IFI16 INTS1 JMJD1C KAZALD1 MAP3K20 MLLT1 MOB1A MOB4 MRPS16 MRPS21 NANP NAT10 NDUFAF3 OSGEP PODXL2 PPM1E RAD23A RIN1 SART1 SIGMAR1 SPRYD7 TFCP2 ZNF408 ZNF641

Column: 41598_2023_30892_MOESM3_ESM.xlsx-GSE48350-Unnamed_165
Caption: infection (Fig. 1a and Supplementary 1). Pathway Analysis of upregulated genes showed AGE-RAGE and p5**3**  Supplementary Information 3
Genes (43): ACTR1A APTX ATP5MG BCS1L CCDC82 CDC40 CNRIP1 COA5 COPS6 DOP1A ETF1 FBXL2 GCC2 HMG20A IQSEC1 KCNK1 KHK KLHL2 MAP3K3 MLST8 MRPL4 MSL2 NAF1 NUP155 PPM1D PRPF40A PRPS1 PTPN4 RAB12 RAD23B RTCA SH3BP5 SH3BP5L SIN3A SPATS2 SRM SUB1 SUV39H1 TLCD1 TMEM11 TRAPPC9 TRIM35 ZBTB2

Column: 41598_2023_30892_MOESM3_ESM.xlsx-GSE48350-Unnamed_166
Caption: infection (Fig. 1a and Supplementary 1). Pathway Analysis of upregulated genes showed AGE-RAGE and p5**3**  Supplementary Information 3
Genes (41): ACTR3 ACTR8 CELF3 DMXL1 DPY19L1 EEF1E1 ETF1 FAM76B HERPUD1 IKZF1 KCNAB2 KRIT1 LDLRAD3 MBTD1 MKRN1 MRPS17 NAT10 OPA3 OSGIN2 PDCD2 POLG PPP1R3F QKI QTRT1 RHEBL1 SLC25A26 SLC25A36 SLC75A1 SMCR8 SRSF1 SYNJ1 TFB2M TGOLN2 TMEM63A TRIM32 TSPAN31 UIMC1 UQCRQ VMP1 WDR5 WDR7

Column: 41598_2023_30892_MOESM3_ESM.xlsx-GSE48350-Unnamed_167
Caption: infection (Fig. 1a and Supplementary 1). Pathway Analysis of upregulated genes showed AGE-RAGE and p5**3**  Supplementary Information 3
Genes (43): AARS2 BCAT1 BTD CCNYL1 CCP110 CELF4 COMMD8 E2F2 EIF3F EXT1 FAM76B GFI1B HERPUD1 HMG20A HMG20B IKZF2 ISCA2 KCTD10 KLHL7 LRP6 MBTD1 MICU1 MKRN2 MOB1A MRPS12 NCLN POLL RCHY1 RHEB SLC25A36 SMC1A SMIM14 SNRPD2 SP1 SREBF1 SYNCRIP TMEM63B TOP1 TTC34 TUBGCP5 YWHAZ ZHX1 ZNF639

Column: 41598_2023_30892_MOESM3_ESM.xlsx-GSE48350-Unnamed_168
Caption: infection (Fig. 1a and Supplementary 1). Pathway Analysis of upregulated genes showed AGE-RAGE and p5**3**  Supplementary Information 3
Genes (41): ACO2 AGGF1 AHCY APRT CCNL1 CDC37 CELF6 CERS6 COMMD9 DCTPP1 DHPS DIS3L2 EPB41 EVI5L FAM76B FYN HERPUD1 HIF1AN KLHL8 MRPS25 NAF1 NANP NDUFAF3 NUDT2 P4HA1 PIMREG PPP1R12B PTP4A1 RAMP1 SARS2 SLC25A28 SLITRK1 SPIRE2 SYNCRIP TCERG1 TMEM41B TRIM25 TRIM38 UBA2 ZBTB1 ZNF414

Column: 41598_2023_30892_MOESM3_ESM.xlsx-GSE48350-Unnamed_169
Caption: infection (Fig. 1a and Supplementary 1). Pathway Analysis of upregulated genes showed AGE-RAGE and p5**3**  Supplementary Information 3
Genes (41): ATXN7L1 CALM3 CCDC51 CDKN2AIP CNTROB COBL COX20 DALRD3 DHX35 EIF1B EIF2B1 EIF3D EIF4H ETF1 FAM76B FBLL1 FYN GAPDH ICAM5 LRRC8B MDM2 MRPS31 NDUFS7 NIT1 NUDCD3 PITPNA PPP3CA RAP2B RTCB SCAPER SCARB1 SEC14L1 SGSM2 SLX9 ST6GALNAC3 TACC1 TFB2M TMEM121B UPRT UQCRQ VIRMA

Column: 41598_2023_30892_MOESM3_ESM.xlsx-GSE48350-Unnamed_170
Caption: infection (Fig. 1a and Supplementary 1). Pathway Analysis of upregulated genes showed AGE-RAGE and p5**3**  Supplementary Information 3
Genes (39): ACO2 ACTB ACTR1A AKAP10 ARNT ARPC3 CCDC43 CCP110 CD83 CISD1 CNNM2 COA6 E2F3 GAPDH GRB2 GRM1 IFT56 KATNA1 MBTD1 METTL17 MNT NEU1 NUDT2 OTUD4 PKM PTP4A1 RAD1 SNAP25 SNAP47 SYP TAX1BP1 TBC1D22A TMEM87B TOP1 TRIB3 TUBGCP4 UIMC1 VPS13D ZBTB5

Column: 41598_2023_30892_MOESM3_ESM.xlsx-GSE48350-Unnamed_171
Caption: infection (Fig. 1a and Supplementary 1). Pathway Analysis of upregulated genes showed AGE-RAGE and p5**3**  Supplementary Information 3
Genes (42): AAMP AARS2 ACTR1B ACTR3 AKAP11 APRT B4GALNT4 CDC23 CES2 CNTNAP1 COA5 CORT DCTPP1 DHX37 E2F2 EIF4E ELAVL3 EXOSC9 FAM32A HIVEP1 HYAL3 MT1X NUP188 PEX26 PODXL2 POLR1A RAD23A RCOR3 RPS6KA5 SLC12A8 SLC25A3 SLC25A6 SMCR8 SP1 TMEM161B TMEM18 TMPO TRIM52 TTC31 UBXN2A ZBTB4 ZFAND6

Column: 41598_2023_30892_MOESM3_ESM.xlsx-GSE48350-Unnamed_172
Caption: infection (Fig. 1a and Supplementary 1). Pathway Analysis of upregulated genes showed AGE-RAGE and p5**3**  Supplementary Information 3
Genes (42): ACTB ALG1 ARHGEF1 BCAS3 CSRNP1 DYM EPB41 EPHA5 FAM32A FXN GADD45GIP1 HIVEP1 HSP90AB1 IDS LANCL2 LATS2 MGRN1 NEU1 NUDCD1 PHGDH PIK3C3 PITPNC1 PRDM4 RAD23B RAE1 RFC3 RNFT2 RSL24D1 SEC23B SLC25A25 SNRPD1 SNRPD2 SP3 STAT5B TENT2 TRIM44 UNC80 UQCC5 WWC2 ZFAND5 ZNF324B ZNF721

Column: 41598_2023_30892_MOESM3_ESM.xlsx-GSE48350-Unnamed_173
Caption: infection (Fig. 1a and Supplementary 1). Pathway Analysis of upregulated genes showed AGE-RAGE and p5**3**  Supplementary Information 3
Genes (40): ACTR6 ATP5PD B2M BBS7 BCS1L CCT4 CSTF3 DNAJC8 E2F7 EGR1 EPHA4 GPX4 GRM2 GRM8 GTF2A1 HNRNPA0 HNRNPA3 IGF1R INPPL1 MRPS35 NANS PEX1 PKM PSME3IP1 PTEN QSOX1 RAB22A SARAF SLC25A6 SLU7 SRF SURF6 TACO1 TMEM18 TNFRSF1A TRIM24 TRIM25 TXNDC17 ZBTB5 ZNF512B

Column: 41598_2023_30892_MOESM3_ESM.xlsx-GSE48350-Unnamed_174
Caption: infection (Fig. 1a and Supplementary 1). Pathway Analysis of upregulated genes showed AGE-RAGE and p5**3**  Supplementary Information 3
Genes (40): AGFG2 ARL16 ASPH ATP6V1C1 CALB1 CCND3 COX8A DYNC1H1 EFCAB14 EGR1 EIF4G1 ELAC2 EPHA7 ERAP1 FEM1A GSPT1 HM13 KCNAB2 LARP1B LINGO2 LUZP1 MASTL MGST3 MMGT1 MRPS33 NAPB NDUFB8 NRARP PBRM1 PEDS1-UBE2V1 PPA2 SNRPD2 SPTAN1 SRSF1 TASOR2 TRAF7 UBE3A USP27X YES1 ZBTB3

Column: 41598_2023_30892_MOESM3_ESM.xlsx-GSE48350-Unnamed_175
Caption: infection (Fig. 1a and Supplementary 1). Pathway Analysis of upregulated genes showed AGE-RAGE and p5**3**  Supplementary Information 3
Genes (41): ANK2 BAHCC1 BTK CAP1 CELF6 CTSA DCUN1D3 DNAJB12 ESCO1 ETFA ETS2 EXOG FAM53C FBXO8 FITM2 FOXJ3 GDAP1L1 GORASP2 HUWE1 IQCK KDM3A LYAR MRPL1 MRPS27 MRPS31 MYBL1 NDUFB6 PGBD1 PKM PPM1L PPP3CA PTPN1 RNF10 RTF2 SLX9 SMARCA4 SNRPD3 SRSF1 STYK1 TSPAN31 ZBTB3
